Paper: PMC7985213
Source: Rummagene, which extracts columns of genes from supplementary tables. Genes are given as human symbols even where the study used another organism, and not in the table's order.

Column: 41598_2021_86120_MOESM1_ESM.docx-0-Unnamed_0
Caption: Followed by repeated treatments of parental cells with increasing concentrations (up to **1**)  Supplementary Information
Genes (277): AANAT, ABCA2, ABCB1, ABCB4, ABCB9, ABCD1, ABCD3, ABCG4, ABLIM1, ACTA2, ADHFE1, AHNAK2, AKR1B10, ALDH1A3, ALDH3A2, ALDH4A1, ALDH6A1, ANK3, AOPEP, AREG, ARHGDIB, ATP13A2, ATP2A1, ATP2B4, ATP5F1D, ATP5F1E, ATP5MC1, ATP5MF, ATP6V0A4, ATP8A2, ATP8B3, ATP9A, CACFD1, CACNA2D1, CACNA2D3, CACNB3, CACNG7, CALD1, CAMK2N1, CAV1, CDK14, CDKN2D, CENPI, CENPM, CHST11, CITED2, CLCC1, CLCN5, CLDN1, CLDN12, CLNS1A, COBLL1, COL1A1, COL6A1, CSF3, CSKMT, CXCL2, CXCL5, CXCL8, CYP2J2, CYP51A1, DACT3, DDR1, DEPP1, DHFR, DHRS12, DHRS13, DHRS3, DHRS4, DHRS4L2, DLC1, DLL1, DNMT1, DNMT3A, DSC2, EMP3, ENPP1, ERBB3, ETV1, EXPH5, FBLN1, FGF2, FGF20, FLOT2, FN1, FZD7, GABRB1, GEMIN2, GJA1, GJC2, GLIPR1, GLS, GP1BB, GRIN2C, H1-2, H2AC1, H2AC11, H2AC12, H2AC13, H2AC15, H2AC16, H2AC18, H2AC4, H2AC6, H2AC7, H2AC8, H2BC12, H2BC15, H2BC17, H2BC21, H2BC26, H2BC9, H3C10, H3C12, H4C1, H4C13, H4C16, H4C3, H4C4, H4C8, HBEGF, HSD17B14, HTRA1, ID2, IFI44L, IL17RC, IL18R1, IL1B, IL1RAP, IL32, IL4R, IL6, INPP4B, ITGA3, ITGB3, ITGB4, JAG1, JAG2, KCNA6, KCNAB2, KCND2, KCNF1, KCNMA1, KCNN4, KCNT1, KCTD14, KDM5B, KDM6B, LAMA3, LAMB1, LAMB2, LAMC1, LAMC2, LSR, LSS, LTBP1, LTBP2, LTBP3, MACROH2A2, MALL, MAN1A1, MBP, MCOLN3, MGLL, MICAL2, MMP1, MMP14, MMP19, MMP24, MTSS1, MTUS1, MUC1, MYD88, MYO10, NDRG1, NLRP3, NQO1, NRG1, NT5E, OSMR, P2RX4, PCDH7, PCDHB11, PCDHB14, PCDHB16, PCDHB2, PCDHB9, PCDHGA2, PCDHGA8, PCDHGB7, PCGF5, PCGF6, PDE4DIP, PHF1, PLA2G4A, PLGLB1, PLS1, PLXNB1, POLR3G, PPARA, PPL, PRAM1, PRMT2, PRMT7, PRSS23, PRUNE2, PTEN, PTGER4, PTK2B, RASA1, RHOB, RHOF, RHOV, RND3, RYBP, S100A2, S100P, SAT1, SERPINA1, SERPINA3, SFN, SH3PXD2A, SLC12A2, SLC16A13, SLC18B1, SLC19A2, SLC25A13, SLC25A15, SLC25A34, SLC25A40, SLC26A2, SLC29A2, SLC2A1, SLC30A4, SLC30A6, SLC35E2B, SLC35E3, SLC35F2, SLC35G1, SLC37A1, SLC37A2, SLC39A8, SLC4A11, SLC4A3, SLC4A8, SLC5A12, SLC67A1, SLC6A2, SLC6A6, SLC6A8, SLC9A7, SMARCC1, SMPDL3B, SOD2, SOD3, SPP1, SRGN, SYTL2, THBS1, TICAM1, TLN1, TLR3, TMEM158, TPCN1, TPM1, TRPC6, TRPM4, TSPAN1, UGT2B10, UGT2B11, UGT2B7, UGT8, USP11, VCAN, WNT5A, XDH, XPC
